Paper: PMC5316302
Gene lists read by software from the paper's tables and supplementary files (Rummagene). Names were converted to human gene symbols, whatever the organism studied; row order is not kept.

Column: v1.xml-Table_1-HGNC_symbol
Genes (9): ARRDC3, CD24, COL1A1, COL1A2, DCN, FN1, SPARC, THBS1, VIM
